Source: Rummagene, which extracts columns of genes from supplementary tables. Genes are given as human symbols even where the study used another organism, and not in the table's order.

Genes (645): WDR55, FURIN, ST3GAL4, HARBI1, PDPR, FAM78A, TFAP4, ITPRID2, MRRF, TPP1, SCMH1, ADCK2, CIZ1, ARAP3, LYSMD1, RASL12, STEAP4, GIT1, CHD4, MIS12, LZTS2, TLE2, PHC2, ULK3, MED29, BCL7B, PIK3R2, SLC41A3, FGR, AFAP1L2, TRUB2, TIPE1, IWS1, TMEM209, CSF1, PEAK3, RCSD1, CDC42SE1, EPHB3, TFEB, MAP7D1, IDO2, IRF7, MAP2K3, RIOX1, PIGO, CERS2, MTERF4, CCDC160, SHARPIN, TRAF7, ILF2, CCNJL, METTL27, CEP68, IL23R, TIMP2, ZBTB47, KCNN3, TPCN1, STAT3, NOA1, PLD1, KDM2A, TCOF1, KRTCAP2, HHIPL1, ST6GALNAC4, TTC31, ZBTB7B, PLEKHG3, INPP5K, TMX2, HSF1, FPGS, ANKRD9, SUPT5H, ADIG, ELN, TWNK, DVL3, CNGA4, VSIR, GLIS2, FICD, POMT1, PPP1R3G, HYDIN, ITGB2, CLDN5, GFUS, MAEL, SIL1, BCORL1, BCAR1, LSM4, MRPL23, CTSD, MCL1, HK2, GPR153, CDK3, ERAL1, SEMA6C, ENTPD2, PRKX, AMIGO3, DAPK3, WNT2B, GGA1, GLB1L, HPS4, PDLIM7, EGFR, ECE1, CCR9, SCAMP2, MAVS, SLC45A4, TMEM109, PHKG1, CSTF2, TRIM62, RLBP1, UGGT1, COG4, NUDT8, MINDY1, SLC31A2, SLC23A3, SDF2, ACOT11, FLOT2, GPR155, MYOC, SCD, PCBP4, BCL2L10, PPARD, TFIP11, ARHGAP1, RIPOR1, SH3BP1, SDSL, ZCCHC24, COL7A1, PLBD2, TNFSF15, SCN4B, JPH1, ZBTB46, BLTP2, SLC16A4, AKNA, MMUT, MEX3C, CNOT10, TNFRSF6B, MTCP1, CBX6, RHOU, OPLAH, AGBL2, COPA, MROH1, CACTIN, MPV17L2, PTGES, RHBDD2, CERCAM, SEMA7A, DHODH, CD82, B2M, TTI2, STARD8, CD40, MCM3, PPP3CC, PPRC1, ATP13A2, CD81, AFAP1L1, CROCC, GJA4, ATP8B2, SLN, C5, COASY, PHLDB1, TGFB3, PTK7, DECR1, GLA, NOCT, R3HDM4, PFKFB2, PARP3, SIRT2, R3HCC1L, LAMC3, GPR157, WNK4, TFCP2L1, TOR1B, PAQR7, CNOT12, CYSTM1, RCC1, ABHD14A, MRPS16, ZNF638, DOCK11, MLNR, GATAD2B, CABLES1, LRRC10B, MPL, PDLIM4, PYCR3, LY96, HK3, RRS1, SNRPF, BSPRY, CAP1, TMEM115, PIWIL2, SF3B3, WDR6, KIRREL1, IL6R, CHST3, TARS2, DOK2, NAGPA, SPC25, RAB13, MTMR11, PIGC, EPHX2, HRG, FAM193B, SLC19A1, TRIM41, LRRC72, SEMA3G, ADAMTS15, PRICKLE4, DNTTIP1, GTPBP2, RNF26, ELP3, RAPGEF6, REEP4, LMAN2, UBA7, RMND1, SPCS2, MBTD1, PLA2G4B, CCDC73, LLGL1, PI15, NCF2, SFTPC, LBHD2, PATL1, RHBDF2, FOXE1, ATP2A3, ZBTB7C, ZC3HC1, PROX2, MRPL43, SHMT1, LARS2, GPX1, HGH1, C1QC, TMEM39B, ELP6, PYURF, MAP3K6, MTFP1, THOC5, RAB11FIP5, HMCES, RCAN2, SPRY3, PAF1, PCGF1, DUSP29, SUGP1, RPS6KB2, SLC35A1, SYPL2, ZC3H3, ST6GALNAC6, KLHL42, RNF166, PACS2, CRACR2B, SORT1, SLC2A1, C1QTNF5, CHTF8, HMOX1, LRRC23, R3HDML, MACC1, PBX1, HEXIM1, FAIM, SELENOO, ASAP3, NDUFS7, CCDC78, ZNF687, EXOC3L4, C1QA, ZDHHC16, CDHR4, NUBP2, BAG2, UAP1, HIP1, UBALD2, UCKL1, MLX, TSC22D3, FGFR4, TGM4, HCK, TPM2, ECHDC3, B4GALT2, YIPF3, USP19, FJX1, CCDC28B, CBX2, PLK3, ALDH4A1, KLHL18, VPS72, STK36, OSBPL8, UNC93B1, SNX17, CMYA5, GMPR, DERL3, NLRX1, CAPN15, ADAM15, BAIAP2, TLCD3A, POLG, DDR2, FAM117A, PITX2, GALT, CD22, INKA1, CALR3, TMEM200B, TRAF2, ARHGDIA, ASB2, DEPDC7, ARHGEF37, ENDOD1, PTPRU, ENTR1, MED19, FEV, SLC26A11, COG8, PLA1A, ZDHHC18, ABHD12B, DTX2, QARS1, TEKT5, MLF2, SLC17A5, ZNF488, SAPCD2, ENTPD7, PLEKHH3, UBOX5, KIF9, GGCX, EIF3I, MYORG, DECR2, ATXN7L2, NDOR1, HPS6, SARS2, LARS1, STING1, ISL2, DRP2, PTPN9, PUS3, SZRD1, GRN, IL10RA, SLC23A1, CPSF7, MUSK, GPR132, ZPLD1, FBXO34, PDIK1L, MRPL58, ARHGEF7, POLL, SIRT6, SYTL4, ACP2, HMG20B, CCM2L, PLEKHO1, ANKRD55, SLC38A7, IL34, ANKRD13D, LAMB2, NUP160, GLCE, CD74, PHF5A, PYGO2, ZNF513, FER1L6, MGAT4B, MLPH, LASP1, PCBD2, DDX54, EDC4, TNRC18, RAB37, PLAC8, PCYOX1L, B4GALT7, NHERF1, SZT2, ARHGAP27, RND3, PATL2, MST1R, LRRC58, ADIPOR1, MRPL42, CASP9, TMEM14A, PIGF, SETD2, OGDH, NR2F6, UBXN11, HR, FAM3D, QRICH2, TTLL4, PAQR5, KCTD17, FLAD1, DBNDD2, GMEB2, PRKAA1, USP43, HIC1, PI4KB, VPS4A, CREB3L4, TINAG, MKNK2, PTPRA, WBP2NL, STUB1, COPG1, ARRDC1, HSPB8, PLEKHM1, CAD, PCSK7, AMPD2, CNPPD1, CAVIN1, MGAT2, KIFC1, PPP1CA, ACADS, NOB1, TPD52L1, SUSD6, CLP1, SHC1, TEX55, PEMT, RARRES2, MED24, HSPB1, GTPBP1, ELAC2, HACL2, ANKZF1, NDUFS8, ITGA2B, RBM43, LMF1, DCTN4, FBXL14, ZBTB7A, DRC12, CAPN11, CORO1B, PLEKHG4, FASTKD5, HFM1, UTP14A, NACC2, CENPO, ITPKB, CAPN6, PDK2, COG1, NCAPH2, AGRN, ZNF395, NFE2L1, TADA3, CTDSP1, NHLRC1, ARMH1, TMEM72, METTL24, KCTD10, BAK1, MTCH2, TTLL6, HM13, MADCAM1, CSRP1, JAGN1, DQX1, NUMA1, RAMP2, IFI35, SHROOM4, SSRP1, NEU3, MSRB1, ZNF217, ALKBH2, SYDE1, MCAM, CRYBA2, JUND, LITAF, DNAJC5G, CFD, USP37, TCN2, TMEM138, HNRNPL, CD320, VAV1, SRRD, CCR4, IER5L, THEMIS2, CNGB3, MRPS21, PTGES3L, ABCB8, DALRD3, DHRS7B, MAP3K14, SLC18A1, COG5, SERHL2, FCSK, PPP6C, LYSMD4, NQO1, DYSF, SLC26A6, BORCS8, ZC3H12C, SFXN2, PTGS1, SSH2, DBNDD1, FSTL3, NAGA, RAB7B, WDHD1, CLCNKA, ALG9, HAUS3, FOXRED1, SERINC5, GIPC1, ST3GAL2, CNKSR1, TAF1C, HSPB7, FAM47E, STAR, SHE, RPP25L, KIAA1755, HEXA, PLEKHA2, SH3BP2, FOXRED2, ACBD4, CTSA, PARP10, TMPRSS9, MRPL17, SIRAL1, CARD11, PYROXD2, WBP1, SAMD11, HES6, FAF2, PRUNE1, TTC24, CNOT9, FHIP2B, SELENOH, TMEM150C, CHST12, TMEM205, CACFD1, STYXL1, SRP54
Column: mmc11.xlsx-sheet-Supplementary_Table_S10_Gene_lists_of_the_key_modules_identified_by_WGCNA

Genes (20): PAPLN, HACD2, TEDC2, GFUS, PSD, TTC24, MKNK1, LMOD1, TNFSF11, TYW3, TF, BAMBI, IGDCC4, GALM, POLG, KCNMB4, CTC1, LYSMD4, YPEL2, COASY
Column: mmc11.xlsx-sheet-Unnamed_1

Genes (31): MAPKAP1, IL17REL, FLRT3, HIBADH, LY75, CCDC112, FAM120B, PDILT, GNL3, TBC1D7, PDZK1, BCKDHB, CEND1, FBXO22, MAN2A1, LOXL2, TP53RK, RTCA, TC2N, POLI, ECT2, HAUS1, NEB, CLSPN, RECK, GTF2E2, PDLIM4, ARFIP1, ARID5B, TRIM54, PHF19
Column: mmc11.xlsx-sheet-Unnamed_2

Genes (13): PAPLN, CTC1, TYW3, KCNMB4, YPEL2, MKNK1, BAMBI, TF, GALM, HACD2, POLG, TNFSF11, PSD
Column: mmc13.xlsx-sheet-Unnamed_7

Genes (26): TRIM54, HIBADH, LOXL2, MAN2A1, TBC1D7, RTCA, ECT2, RECK, CLSPN, IL17REL, HAUS1, PHF19, PDZK1, TP53RK, FLRT3, FBXO22, ARID5B, ARFIP1, GTF2E2, PDLIM4, GNL3, FAM120B, CEND1, LY75, MAPKAP1, BCKDHB
Column: mmc14.xlsx-sheet-Unnamed_7

Paper: PMC13521242
